Gene lists read by software from the paper's tables and supplementary files (Rummagene). Names were converted to human gene symbols, whatever the organism studied; row order is not kept.

Genes (24): GPBAR1, CHRM3, CHRM2, HNF4A, NR5A2, RARA, PPARA, PPARG, NR1I3, NR0B2, S1PR2, NR1H2, VDR, KDR, NR3C1, RXRA, PPARD, RXRB, NR1H3, NR1H4, FPR1, FGF19, RXRG, NR1I2
Column: pmed.1003615.s004.docx-0-Unnamed_0
Caption: in BA homeostasis using a literature search [22–24] and include the full list in **S2 Table**  ROSMAP scRNA-Seq BA receptor gene expression data availability.Indicates data availability in the scRNA-Seq ROSMAP dataset. BA receptor genes that are indicated as “Not Available” either did not have sufficient counts or did not have any data available in the ROSMAP scRNA-Seq dataset. BA, bile acid; CHRM2, Cholinergic Receptor Muscarinic 2; CHRM3, Cholinergic Receptor Muscarinic 3; FGF19, Fibroblast Growth Factor 19; FPR1, Formyl Peptide Receptor 1; GPBAR1, G Protein-Coupled Bile Acid Receptor 1; HNF4A, Hepatocyte Nuclear Factor 4 Alpha; KDR, Kinase Insert Domain Receptor; NR0B2, Nuclear Receptor Subfamily 0 Group B Member 2; NR1H2, Nuclear Receptor Subfamily 1 Group H Member 2; NR1H3, Nuclear Receptor Subfamily 1 Group H Member 3; NR1H4, Nuclear Receptor Subfamily 1 Group H Member 4; NR1I2, Nuclear Receptor Subfamily 1 Group I Member 2; NR1I3, Nuclear Receptor Subfamily 1 Group I Member 3; NR3C1, Nuclear Receptor Subfamily 3 Group C Member 1; NR5A2, Nuclear Receptor Subfamily 5 Group A Member 2; PPARA, Peroxisome Proliferator Activated Receptor Alpha; PPARD, Peroxisome Proliferator Activated Receptor Delta; PPARG, Peroxisome Proliferator Activated Receptor Gamma; RARA, Retinoic Acid Receptor Alpha; ROSMAP, Religious Orders Study and Memory and Aging Project; RXRA, Retinoid X Receptor Alpha; RXRB, Retinoid X Receptor Beta; RXRG, Retinoid X Receptor Gamma; S1PR2, Sphingosine-1-Phosphate Receptor 2; scRNA-Seq, single-cell RNA sequencing; VDR, Vitamin D Receptor.(DOCX)  Click here for additional data file

Genes (21): NR1I2, RXRB, PPARA, RXRA, PPARG, HNF4A, VDR, CHRM2, NR1H2, NR1I3, NR5A2, KDR, NR1H4, RXRG, GPBAR1, FPR1, NR1H3, RARA, CHRM3, NR3C1, PPARD
Column: pmed.1003615.s012.xlsx-Total-Total; pmed.1003615.s012.xlsx-Male-Male; pmed.1003615.s012.xlsx-Female-Female
Caption: relative to CON. Results across all 8 major brain cell types are included in **S10 Table**  Differences in brain BA receptor gene expression (including receptors involved in BA homeostasis) in AD compared to CON.AD, Alzheimer disease; BA, bile acid; CHRM2, Cholinergic Receptor Muscarinic 2; CHRM3, Cholinergic Receptor Muscarinic 3; CON, control; FDR, false discovery rate (Benjamini–Hochberg) corrected p-value; FPR1, Formyl Peptide Receptor 1; GPBAR1, G Protein-Coupled Bile Acid Receptor 1; HNF4A, Hepatocyte Nuclear Factor 4 Alpha; KDR, Kinase Insert Domain Receptor; NR1H2, Nuclear Receptor Subfamily 1 Group H Member 2; NR1H3, Nuclear Receptor Subfamily 1 Group H Member 3; NR1H4, Nuclear Receptor Subfamily 1 Group H Member 4; NR1I2, Nuclear Receptor Subfamily 1 Group I Member 2; NR1I3, Nuclear Receptor Subfamily 1 Group I Member 3; NR3C1, Nuclear Receptor Subfamily 3 Group C Member 1; NR5A2, Nuclear Receptor Subfamily 5 Group A Member 2; PPARA, Peroxisome Proliferator Activated Receptor Alpha; PPARD, Peroxisome Proliferator Activated Receptor Delta; PPARG, Peroxisome Proliferator Activated Receptor Gamma; pval: p-value; RARA, Retinoic Acid Receptor Alpha; RXRA, Retinoid X Receptor Alpha; RXRB, Retinoid X Receptor Beta; RXRG, Retinoid X Receptor Gamma; VDR, Vitamin D Receptor.(XLSX)  Click here for additional data file

Paper: PMC8158920
